Gene lists read by software from the paper's tables and supplementary files (Rummagene). Names were converted to human gene symbols, whatever the organism studied; row order is not kept.

Genes (9): CCR4, CCR6, CD27, CD38, CR2, CXCR3, CXCR4, CXCR5, TNFRSF13C
Column: 41590_2023_1499_MOESM8_ESM.xlsx-Fig_4b-Spike-binding_mBCs_-_T3; 41590_2023_1499_MOESM14_ESM.xlsx-ExtFig_3d-Correlation_of_spike-binding_mBC_marker_expression_level_with_antibody_response_T3

Paper: PMC10232362
